Paper: PMC8431390
Source: Rummagene, which extracts columns of genes from supplementary tables. Genes are given as human symbols even where the study used another organism, and not in the table's order.

Column: cancers-13-04452.nxml--Gene; cancers-13-04452.nxml--Protein
Caption: as cardiovascular and infectious diseases. Several outstanding reviews [3,7,8,9,10] discuss the sensors outlined in **Table 1**  Summary of nucleic acid sensor substrates and functionscGASTLR9TREX1AIM2IFI16MDA5RIG-ITLR3ZBP1
Genes (8): AIM2 RIGI TLR3 ZBP1 IFIH1 TLR9 IFI16 TREX1
